Paper: PMC4317711
Gene lists read by software from the paper's tables and supplementary files (Rummagene). Names were converted to human gene symbols, whatever the organism studied; row order is not kept.

Column: v1.xml-Table_1-Protein
Genes (34): AFM, ALCAM, CCL18, CD14, CLU, CST3, FBLN1, FN1, GRN, IGF1, IGF2, IGFBP1, IGFBP2, IGFBP3, IGFBP4, IGFBP5, IGFBP6, IGFBP7, ITIH4, LCN2, MIF, MMP2, PI3, PPBP, RARRES2, TGFB1, THBS1, TIMP1, TIMP2, TNFRSF21, VASN, VCAM1, VEGFA, VWF

Column: v1.xml-Table_2-Protein
Genes (20): A2M, C3, CFB, CFI, CLU, COL1A1, FBLN1, GRN, IGFBP2, IGFBP4, LGALS1, LTBP1, NPC2, PROS1, SERPING1, TGFBI, THBS1, VASN, VTN, WFDC2
